Paper: PMC5066240
Source: Rummagene, which extracts columns of genes from supplementary tables. Genes are given as human symbols even where the study used another organism, and not in the table's order.

Column: supp_30.17.1971_Supplemental_Experimental_Procedures.docx-1-Antibody
Caption: Supplemental Material
Genes (16): EBF1 ETS1 EZH2 IKZF1 IKZF3 IRF4 LEF1 LHX2 LMO2 MED1 PAX5 RUNX1 SUZ12 TBX19 TCF3 TEAD1
